Paper: PMC12184906
Source: Rummagene, which extracts columns of genes from supplementary tables. Genes are given as human symbols even where the study used another organism, and not in the table's order.

Column: pone.0322264.s002.docx-0-
Genes (19): RPS25, RPS19, RPS15, RPS13, RPS21, RPS24, RPS28, RPS16, PSMD1, FAU, RPS27, RPS18, RPS5, HTR1E, RPS17, RPS23, RPS26, RPS20, RPS29
